Paper: PMC12148999
Gene lists read by software from the paper's tables and supplementary files (Rummagene). Names were converted to human gene symbols, whatever the organism studied; row order is not kept.

Column: 251_2025_1380_MOESM1_ESM.docx-2-Locus; 251_2025_1380_MOESM1_ESM.docx-2-N
Genes (15): HLA-A, HLA-B, HLA-C, HLA-DMA, HLA-DMB, HLA-DOA, HLA-DOB, HLA-DPA1, HLA-DPB1, HLA-DQA1, HLA-DQB1, HLA-DRA, HLA-DRB1, HLA-F, HLA-G

Column: 251_2025_1380_MOESM1_ESM.docx-3-HLA_genes
Genes (16): HLA-A, HLA-B, HLA-C, HLA-DMA, HLA-DMB, HLA-DOA, HLA-DOB, HLA-DPA1, HLA-DPB1, HLA-DQA1, HLA-DQB1, HLA-DRA, HLA-DRB1, HLA-E, HLA-F, HLA-G
